Paper: PMC8493108
Gene lists read by software from the paper's tables and supplementary files (Rummagene). Names were converted to human gene symbols, whatever the organism studied; row order is not kept.

Column: geab032_suppl_supplementary_data_s2.xlsx-Sheet1-id
Caption: Click here for additional data file
Genes (15): ALKBH5 FTO HNRNPA2B1 HNRNPC METTL14 METTL3 RBM15 VIRMA WTAP YTHDC1 YTHDC2 YTHDF1 YTHDF2 YTHDF3 ZC3H13
